Paper: PMC7562821 (part 2 of 3)
Gene lists read by software from the paper's tables and supplementary files (Rummagene). Names were converted to human gene symbols, whatever the organism studied; row order is not kept.

Column: mmc7.xlsx-Terminal_DifferentialExpression-gene
Genes (1782): NR4A1 SHISA5 NRDC OGDH TAF1D MRPS15 BICDL2 AQP9 ITM2B RPL18 BHLHE40 BTG2 POLE4 ULK3 LRPAP1 KRT16 PFKP HNRNPM GGH SULT2B1 ALDH3A1 KNOP1 SERINC3 PTPRA MT-ND4L ATP5PF ABHD12 EPPK1 CYP4F22 UBA52 TCN1 ETS2 ELF1 RIF1 NDUFS7 DSG1 CHP1 GRN PERP GPLD1 TGM3 EREG GSK3B KDM5A CXXC5 DDAH2 ISG15 DDX5 PLEKHA1 ELOB SNRPD3 KLHDC10 CERS4 SLC35F2 CHMP1B GOLGA2 TGM1 LNPEP PLLP SPAG9 TAF3 ANKH PCYT1A RAET1E SURF2 CRABP2 ZNF365 AKTIP S100A12 RGCC SMIM5 DMTN AIMP2 PPP2CB NAGK PCK2 SNX17 NDUFB7 ALDOA CLDN4 ATP2B1 KRI1 C5orf46 LDHB ZBTB21 TTC39B CRB3 ESF1 SETD7 TARS1 DLGAP4 LY6D ERG28 DSG3 CENPP IFIT1 TSC22D3 HSDL2 WDR83OS SBF1 SCP2 ACAD9 CSNK2B TP53BP2 B4GALNT3 SERPINB2 MYO1B RAB11A SRM TMEM50A FLG BRWD1 UFC1 PLEKHB2 CACNA1H KIFC3 CSNK1E SCNN1A SH3BGRL SDCBP2 NES C1orf198 SPINK5 HSPB8 MT2A ELOVL7 PSEN1 CIMAP1B DNAJA1 CNOT6L RPL19 NCOA4 MT-CO1 REL LMBRD1 VSNL1 TRIM35 ESYT2 RIOK3 NFIL3 SLK RNF152 SSNA1 ATP6V0B KCNJ12 WBP1L NECTIN1 FRMD4B NDUFS6 CYP26B1 ZBTB38 A2ML1 PSME1 RALGAPA2 CNFN BICDL1 OAS3 INO80C ATP2A2 RPL38 GPRIN2 MPP7 CBR1 HES2 TMTC3 FAM110C SPRR2E MPZL3 RANBP2 S100A9 LRRC8A GJA1 PLAT RNF217 TYRO3 SRSF5 KCTD12 FARSB PAICS CES2 EFTUD2 DIPK2A FUS ALDOC COBL DUSP6 KCTD11 TFRC HSPA4L PRPF19 TBC1D23 TRAP1 WAPL TAGLN2 CHMP2B CNBP STAT3 ADH5 TSC22D1 RRM1 CAPG POLR2L PGD HCAR3 SUSD2 RBBP5 RPS5 BICD2 MT-ND1 COMT MZT2A ASPRV1 OVOL1 ATMIN SDR9C7 ATP11B SHTN1 RSL1D1 VDAC1 INPP5A ZDHHC3 COBLL1 CCNT1 EZR ZBTB7A PLPP1 AK3 GAPDH SLCO3A1 SPRR2D USP9X RBMS1 YPEL2 DDIT3 POLR2A MRPL41 HOOK3 PRKDC LTB4R2 PSMB6 SND1 ABI1 PAF1 SNRK KDSR ACADM RREB1 PPP4R3B SORT1 C3orf52 TUBB6 MTSS1 ANKRD12 HINT2 IFITM3 XAF1 MTCH1 TULP4 KMT2E MYD88 EVI5 RUVBL2 PRDX1 NAA10 ECH1 F2RL1 HAS3 CA2 DARS1 MAP4K3 STAT1 NUCLEOLIN KLF4 SERPINA12 HMOX2 ALG3 CSNK2A2 SERPINB8 MT-ND2 RPS6 TP63 ANAPC7 TPT1 SLIRP SCO2 GNG12 CALML3 APEX1 KRT80 LDAF1 USP2 SAR1B MEA1 PON2 CALML5 NFKB1 HAL RNF24 HSD11B1 DHCR7 CAMSAP2 JUNB GLO1 RAB11FIP1 PDLIM1 FBXO33 KAT6A AQP3 WFDC5 TEC UBB TSC22D2 NR1D1 EFHD2 RPS29 ATF6 NDRG2 POLB SIAH2 COPS6 TMEM258 SOX15 AKIRIN1 WBP2 BIRC3 SLC11A2 SH3GL1 GAPVD1 DDIT4 BLTP1 AHCYL1 BTG3 PTPN11 TRIM33 UBTD1 ARHGAP40 CALCOCO2 MDFIC PEPD UBAP1 CLN8 DAPP1 AKR1A1 HLA-A GSN ITPR3 HRAS RHOT1 GPT ANKRD22 ATP6V0A1 SNRNP200 ATIC FOS DNAJB2 NECTIN2 CHMP5 CD2AP PCMTD2 MID2 FLNB CEP170B RBP1 MX1 HS3ST6 GSTK1 ATXN7 ACADVL HSPA8 PKP1 BRMS1 ABHD6 ALCAM HILPDA MNT EFNB2 PLEKHG1 EPOP LAPTM4A P4HB IL34 SH3KBP1 ARLN PQBP1 S100A16 TLE1 SLC35F5 RAB18 CHD7 CREBRF TAF15 SKP1 AOPEP RMND5A HIBCH COMTD1 HINT3 ACO2 DGAT2 IFI44 TMEM50B MFSD6 CCSAP UQCRC1 CCL20 VAV3 FAM171B NPTX1 PLEKHN1 STOML2 PMP22 CCT5 RAN PEA15 MT-CO2 FBXO3 KYNU TJP1 CHP2 SNRPC CD55 ATF3 RIN2 WNK1 GAN SERF2 STARD5 ATP5PO EIF5 CYP2J2 PPP1R14B SLC1A6 HDGF TRAM1 MCUR1 CFD IL33 TIAM1 PI3 YTHDC1 RPL23 ITPRID2 ATP5F1A NBPF10 GJB5 IFI6 SLC10A3 EXT1 ERBIN GAB2 CPEB2 FOXN1 ZBTB43 HNRNPU CMIP INKA1 SPAG16 ARHGAP23 NINJ1 MEF2D GLUD1 SSBP1 ZC3H11A SCEL HEXIM1 DNAJC15 IER5 FBXL16 EDF1 MRPS26 KRT6B PARP9 CCT7 NLRP10 LGALS7 PHLDB3 ARL8B CCND1 NHSL3 C2CD2 ELAC2 DUSP23 CD36 RABGAP1L TMEM14C TKT RPN2 SFXN1 HAS1 PTPN13 CAST EIF4EBP2 DDX41 SH3RF2 LAMTOR4 CSTB CCT3 FKBP5 ANGPTL4 XRCC5 PHGDH RORA SHMT2 SPRR1B TAF4B COPS9 MAN2A1 SGPL1 HSD17B12 ALOX15B DBI RPL8 MACF1 PAG1 LITAF NEDD8 COXFA4L3 SVIP CAT HMGCR SPRR1A RPL27A MRPL51 GRHL2 IDE RAB40C VCP RPL37 MBOAT2 PRLR CAMK1D ANK3 CHML SF3B5 WAC N4BP1 GFUS CD82 INSIG2 AADACL2 RPS11 POLR1D KRAS CREG1 ABR SLC31A1 RPL36AL PIP5K1A KPRP MAP2K3 ALDH2 CCSER2 MRPS30 RGS12 TMEM109 PLAU IDI1 MMP24OS DCN GNB4 IL1R1 SPTAN1 WWC3 ABLIM1 LRRFIP2 RIGI HBP1 SMDT1 CKAP4 RB1CC1 FZD6 ZNF431 JMJD1C CDC50A APRT YY1 GSTP1 ITPRIP SP100 COX5A TNFSF10 SERPINB4 PSMA7 SLC16A10 STX12 RDH13 KLF10 COX5B GBP1 TUBA4A SELENOI MAP1LC3B MRPL54 ATP2C2 NARS1 MVP TMOD3 RBPJ LGALS3BP ANXA7 ATP5MF NIPBL UGCG SERPINB7 GLS METTL26 MYH14 PLXDC2 FNIP2 RUNDC3A RPS27A C1orf116 KLC3 PHLDA2 PYGL COQ4 MTF1 ANKRD11 CBARP SLC5A1 RPSA REEP4 CARD18 CHL1 SERTAD1 CCDC47 KIF21A BCAP29 KRT10 ABTB2 CARHSP1 HMGCS1 SLC25A5 HOMER2 PPP2R5A BBC3 DNASE1L3 PPTC7 TUBB4B FBLIM1 NIPAL4 NDUFB10 OSBPL6 AHNAK2 ZC3H15 GAS2L1 MED13 SLC35E1 SCD TUFT1 IGFL2 NDUFB9 POLR2K IL36G ARHGAP10 PDXK FARSA SRCAP CRY2 HK2 APP SQLE ZC3H13 IL36RN MRPS34 SGMS1 SSR4 ATXN1L TET2 STRN KMT2C CALD1 MEGF9 RPS19 CHI3L2 KLHL21 NCCRP1 FDX1 USP38 OCLN HSPA2 IGFL3 NDUFS8 MRPS5 MSRB1 GADD45B PER2 CASP7 XG RPL35 EIF2B2 RPL34 ERRFI1 AP2S1 STAG2 APOBEC3A PPP1R14C C11orf96 DNAJB6 HSP90B1 KRT6C MAP3K7 CCDC59 CTSB FAM8A1 UQCR10 BCAP31 NUPR1 OAS1 FOXN3 AHCY UBXN4 PLA2G4E NCKAP1 ACTB HR CLIC1 EPHB3 RTN3 ATP1A1 IRS2 RPLP0 RAB9A FYTTD1 ABHD5 IFI44L CAB39 TMSB10 SPTSSA RPS27 RPLP2 KCTD20 LYST NUCKS1 PITX1 EIF2AK3 DNAJB1 DNAJA4 ESRP2 VPS4B IDH3B PLA2G4F RLIG1 IFIH1 HIPK3 BACH1 ODC1 RNMT S100A14 LDHA WWTR1 CLIP1 CD44 ARHGEF12 SLC25A3 MAFF RPS16 FNBP1 PSMC5 MAN1A2 HIF1A NOTCH2 PTBP3 KRT23 ARHGAP31 MGLL C14orf132 UBE2B CLU CNGA1 NDUFA13 ERN1 ARC SDC4 SLC8A1 SIK1 KLF6 NDEL1 UQCRQ PRXL2A SLURP1 WASF2 H2AC8 IL13RA1 RPS21 FOSL1 FOXO1 DHCR24 NDRG4 SOX9 TBC1D20 FAM107B EHBP1L1 RPL41 PTGFRN UBR4 UBL3 SCCPDH HDAC5 RAI14 JARID2 KRT78 PNPLA8 ALOXE3 ANXA1 MT-ATP6 HERC6 CLINT1 ELOVL6 LCN2 SLC3A2 SAT1 MYOF ZRANB1 TRIM22 BTF3 S100A7 PPP2R2A MTMR6 SPTY2D1 CLTB G6PD CEBPA FGD4 EGR1 SERPINB5 KLK7 RTN4 TPM3 SNRNP70 ARF6 C2CD2L MAPRE2 EEF2 SLAIN2 MRPS12 DAAM1 AK2 LYPD3 ZFAND2A UQCRH RPL35A GPR157 KLK11 HNRNPA2B1 NFATC1 MARK2 MAPKAPK2 HNRNPD IFI16 CLPTM1 LMAN2 TM9SF2 SCAPER EXPH5 RHOB ATP5MK TNFAIP2 EIF3B MSL1 ACBD5 ARHGEF10L ACER1 PGK1 MKNK2 CHD1 GATA3 EAF1 EIF4EBP1 ALOX12 APEH LCP1 LGALSL FOSB CYSRT1 DLG2 MAGT1 CD47 TFAP2C USP12 LY6G6C AKR1B10 PDHA1 IL18 CNOT12 ATP2C1 RBM39 XPNPEP1 MAP2 ZC3H12A PTGES ATP6AP2 WDR26 BDP1 ZNF800 ADAM15 DNAJC7 TPI1 ELMOD1 MYO6 ANP32B DNPH1 SERPINB1 SPRR2A MRTO4 PPIA RPS6KA3 DNASE1L2 RAP2B BLVRA AFAP1L2 LYPLA1 KLK1 KRTDAP RBBP6 MYC DLG1 ARHGAP29 RACK1 ATP6V1G1 RPL37A MT-ND5 CDH3 EXOC6B ARHGEF26 MRPL23 SREK1IP1 TUBB2A MLEC KIAA1217 HBEGF TAF7 EPS8L1 EPSTI1 RPL28 SPTBN2 PTGES2 GTF3C1 EEF1D EEA1 GNAI1 SUCO FHL1 SNX18 BMAL1 B4GALT4 GM2A STK17A PTPN21 PSMB8 C1QBP PSMA6 CLCN3 RAB31 PYCARD TMEM245 ARID1B FAT2 VAPA CGN ME1 ZNF106 ARL5A PLTP KIF13B S100A11 DENND2C SIRT1 EGLN3 ERBB3 ATP5F1B LTB4R ATP5MC3 TMEM127 ARG1 MFN2 HOPX AVPI1 FAM168B SBDS TOP2B TTPAL DNMT1 CORO1C ACTN4 PLD2 RAB5B EFR3A PLAGL1 MRPL24 RNF39 AGO2 TCEAL4 EIF3L SOD2 KLK5 PAFAH1B1 SIK3 POU3F1 RBBP7 CCDC137 ALDH3A2 RXRA TMF1 MAP3K20 ZNF91 DSC3 PROM2 APOE UROD CKB ADI1 YWHAB ANO10 TIMP2 SASH1 AACS AVEN NMU S100A7A BLMH EMP1 PAXX TYMP DMKN EMP2 CLCA2 ATP1B3 CNN2 PPP1R12A CYB561 CAMSAP3 PTPN14 GADD45A SP110 PARK7 LMNA MT-CO3 MRPL40 OSBPL8 RAB22A MRPS11 DLX3 PHYHIP GPT2 MAP4K4 AKAP13 EVPL OXR1 SBSN MINDY2 TXN2 NDUFA1 CST6 TMPRSS4 ORMDL1 KIF5B GRHL1 N4BP2L2 CRELD2 HNRNPH3 TUBA1B HCAR2 GPNMB DYNLL1 PIM1 PAIP2 TAF13 USP7 CSRNP1 TMEM9B CLDN1 TRIP6 TIMM13 MT-ATP8 HECTD1 RAD23B MPRIP EIF1 ZNF331 PABPC1 SNTB1 CYB5A GGT6 FAM219B GABARAPL2 CKMT1A KANK1 NDUFS5 RAB27A MARCKS CHTOP ARL6IP1 ENO1 SLC15A1 SRGAP2 RPL32 RAB2A MAP2K4 MBD1 NME1 NCOA7 DEGS2 MXD4 SRRM2 SGMS2 SKIC3 UPK1A GOLGA7 OAZ1 HSPA5 CYTH1 ESD HMGB3 LRATD1 NDUFC1 URI1 KRT1 CITED2 PPIB HNRNPAB ATXN3 IDH2 ATL1 CERS6 FXYD3 ATP5F1D MRPL27 AMOTL1 ADAR APOL6 MAP3K6 ZFP36L2 EPB41 IFFO2 PUF60 BIRC2 PJA2 SOSTDC1 RPS3 KCTD1 CDCP1 VSIG10L USP15 BMP7 MPHOSPH6 NPC1 FILIP1L GART MRPS18B F2R MVD MACC1 IMPA2 ASPG ATP5MJ RBFOX2 ACOX1 CLIC3 ITGA2 ZNF703 VARS1 GGCT HINT1 FOXO3 ARHGAP17 SACK1A RNF139 PLXNA2 DEGS1 SH3YL1 TPBG NHP2 CAPN1 ANKRD35 LARS1 CANX SNRPD2 NIBAN2 GJB2 PCP4L1 PTBP1 PTPN3 IMPDH2 COX4I1 TCF25 MUC15 ACTR3 OAS2 RHOBTB3 PSAPL1 TXNDC17 AADAC CSNK2A1 ZNF430 SLC25A6 SDR16C5 CLEC2B CYP4B1 STK40 GAREM1 RPL14 SLC66A2 MCM4 ITPA MRPL16 SERINC1 YARS1 ACSL1 MICAL2 ELL2 TRIM69 TPD52L1 ERBB2 NUAK2 COASY PRSS3 SECISBP2L MRPL12 UBE2J1 HMG20B RPS12 PRSS23 FSCN1 EPN2 RPL11 SPINT1 GOT2 HSPA1B SLC25A25 PANK3 CCDC12 TMBIM1 ARPC2 ETF1 CEBPD SIPA1L2 UACA GNB2 ARAP2 MGST2 MAPK13 TACSTD2 TIPE3 GLTP ORMDL3 S100A10 NPM1 ATP6V1C2 EEF1A1 RGS2 TNFRSF1A MAP3K8 GPX3 GRAMD2B CYLD CYB561D1 RAPGEF2 ARID4A GRK2 KCNK1 CISD1 MRPL21 AARS1 PDAP1 ARFGEF1 STAT2 PABPC4 NDUFB1 PER1 HYCC2 PSME2 SDF2L1 RO60 ICOSLG TGM5 NIPAL1 PES1 CNDP2 KRT5 IVL TSPAN5 GPX4 SLC30A1 MIDN STK17B LRRC75A MAB21L4 LYNX1 LY6E CAMK2D MYO5B RBM3 KRT2 OXA1L IL22RA1 IFI27 MAP7D1 RAB21 ID4 PSMA4 PIM3 MXI1 ANXA4 DDX18 RNF19A BSPRY GJB6 BBLN GTF2F2 DUSP7 EIF3K TTC39C GALNT6 CRIP2 BNIPL STARD7 FAM43A PDLIM5 LSM7 CERS3 BAG3 TPRG1 MAP3K2 RPS24 TOPORS BAG1 GJB4 NDUFV1 SRD5A3 TANC1 CPEB4 IRX3 IL4R CASZ1 PRNP USP54 ITPR2 PTGS1 MYL6 UTRN PRKCH CSRP1 CLEC2A LTF FMNL2 SLC26A2 UQCC3 CLDND1 STK26 VPS37B SEC62 ELOVL4 SH3D19 SLC10A6 CHMP4C MZT2B ASAH1 TMEM45A RMND5B LAD1 DUSP22 TPPP3 SMARCA5 HLA-B CAPNS2 SELENOK SPTLC3 PPP2R3A H1-2 PGRMC1 ECHS1 KDM7A TAX1BP3 SLC31A2 CDHR1 GFOD1 AFTPH MRFAP1 PKM PDCD10 CERT1 FBL DNAJC1 SLC44A1 NDUFAB1 SAFB2 SLC2A1 NBEAL2 SYNE2 HIPK1 SEL1L UBQLN1 PHB2 TMEM254 GOLGA4 CUL3 JAK1 SYNE1 MGMT ENDOD1 RPS9 MACROH2A1 TNNT2 LYPD5 RARG TUT7 PML AGAP3 DNAJC3 MAL2 MRPL28 MSN YOD1 GADD45GIP1 ANO9 KIF1B NOP53 SLC23A2 NDUFAF8 IRF2BP2 KRT77 FERMT1 TNIP3 TIMM10 SMOX KRT14 HOMER1 SPRR2F HES1 ATP7A SEMA4B CYC1 HSP90AB1 PUM2 PALMD NDFIP2 ZNF844 UBE2N NAMPT STK4 RALB RDH11 PPP2CA EIF1AX CSTA CHMP4B ADGRL2 NDUFV3 FRY USP47 SNCG F12 VAT1 HSPA1A ZFAND5 ARID5B SLCO4A1 SPTBN1 TMSB4X SUN2 LIMA1 ACSS2 UBE2L6 NUDT3 INTS6 ASAP2 S100A6 PCDH1 ANXA11 COX7A2 CASP14 MEAF6 GNAS SKIL ANKLE2 CNIH4 USO1 POF1B UBALD2 NSD3 PRSS8 PTGR1 ATP5MC1 KDELR2 PDCD5 SDC1 TM4SF1 CKMT1B FASN DTX3L DDX3X SH3BP2 STARD10 CA12 KIFC2 SLC28A3 RPS23 RIPK2 PYDC1 REEP5 CDS1 ARHGEF37 GJB3 STK24 STUB1 IGFL1 ATP6AP1 KIF1C LCE1C RHOD TIMM8B TMEM79 CIB1 TMEM59 TCEA3 SAMD9 TNRC6B SFT2D2 CCNL1 EIF5A ELOVL1 GPI HPGD PPL SLC39A2 MCC IP6K2 CMTM6 EPHB6 APOL1 METTL8 ATP5MC2 VEGFA GPR15LG GBP2 MTCH2 PDCD6IP PLS3 PSORS1C1 CTSC ZNF326 GAS7 RPL12 RPS28 CST3 KPNA4 SUCLG1 RHOC NOP56 BBOX1 DSC2 ACAP2 ATP5ME SLC71A2 GLUL ALDH9A1 PNP SLC19A2 RPL13A NLRX1 UGT3A2 MPZL2 AFDN NFAT5 ALDH3B2 ATF4 BCL6 PLEKHH3 DDR1 AHNAK ARL3 FBXO9 ENAH PHACTR4 CYTH3 RPL26 IFI27L2 RRBP1 ASAP3 TRIB1 SELENOS BRWD3 TOM1L2 FRMD6 TXNRD1 GTF2B S100A8 EIF4A3 CROT KLHL25 LIPH PLCH2 CD164 RAPGEFL1 TUBA1A PPP3CA SWAP70 ARHGAP12 GSKIP RHCG ZFP36L1 TRAPPC2L CHCHD10 CA13 MOB1A ATP2B4 ATP6V1E1 EFCAB14 CCDC186 MFAP3L MTDH PDLIM2 NUDT1 TOB2 ETV3 ARHGEF5 TXNIP CALM1 NDUFS2 PARD6B PARP14 TEAD1 LRRFIP1 VPS41 ADD3 ATG101 RPS2 DNM2 RALGPS2 WNK2 CEP350 KCTD17 NECTIN4 MT-ND4 EHF PTPN12 KPLCE TM7SF2 LONRF1 FAU CSDE1 RGS14 GYS1 SLC46A2 MAP4K5 DR1 CPM MRPS21 NDUFA10 WWC1 HECA GRHL3 COX6B1 OPTN CD63 TMPRSS11D BSDC1 SH3GLB2 SRPK1 TAX1BP1 EGR3 THAP4 IDH3G MAPK1 PLEKHA5 BPIFC BNIP3L ITSN2 TOB1 TNFAIP3 RPS13 GTF3C6 MRPL57 COXFA4L2 EMB TUBA1C MOSPD2 DKC1 ARL6IP5 TC2N DDX54 TAF11 CCND2 CAMLG SF3B2 WIPF2 MYH9 GALK1 HOOK1 MAGI1 PALLD MAST4 PCBP1 ALDH7A1 ADGRF4 KLF3 PDZK1IP1 ACVR2A MYO5A HLA-E LYPD6B MT-CYB MT-ND3 GAS6 CMYA5 TET3 SERPINB3 CBR3 MFHAS1 CDSN CTNNBIP1 TUFM REEP3 H1-10 S100A2 RALBP1 UBE3A RNPEP ARRDC4 GSE1 MOSPD3 RPL31 AKR1C2 CD99 XRCC6 GALNT1 KRT6A ZBTB7C MUCL1 YBX1 TSR3 TINCR H6PD LMO7 PLK3 RPL36 PGRMC2 MYO1E PPP1R15A KDM2A ZNF57 TRIM29 ZDHHC9 SPTSSB GDE1 FAM135A NXN CTTNBP2NL DRAP1 RNF187 SP6 COX7C IRAK1 NOL3 CLEC7A ENSA SLC30A7 F3 METRNL BCL2L2 ANKRD37 PELI1 PCF11 VWA1 TTC3 GPX2 AMOTL2 TNNT1 DSC1 CCT2 ENDOU GNAI3 SPATS2L ARHGDIB CH25H GPD2 FABP5 ETHE1 FLG2 SREBF1 PLXNB2

Column: mmc7.xlsx-IL17A-Unnamed_0
Genes (163): CXCL1 GAB3 RHCG H2AC8 ARSF DGKI H1-6 SALL4 S100A8 ASB2 SLC11A2 RELN SPRR2D C5AR2 GRIA1 PPARGC1B IL36G COL15A1 CCN2 LCE1B ZC3H12C IGFL4 PI3 SCARA5 PTPN5 ANKK1 ADAMTS6 KCND3 CYP1B1 KRTAP2-3 ZNF385C SSUH2 REL CLDN5 LCE1A FREM1 EHF IL17C SERPINB4 STXBP6 SPRR2A CAMP H1-4 IGSF23 NFKBIZ SOX7 SPRR2B CLDN14 NEFM AKR1B15 SAA2 CYP24A1 VNN1 TRPM8 INSC NR3C2 HS6ST3 H4C8 THSD7B ENDOU IER3 GFRA1 KCNK10 OOEP MYEOV BCL3 OR10S1 KPRP LCE1D PRRX2 NKPD1 GATA2 CA9 SERPINA3 MYCT1 CCL20 FAM3D ARHGAP6 EPHB2 ACP3 GPR68 SERPINA9 SLC16A10 ZC3H12A PLA2G4D LCE1F WNT4 S1PR1 B4GALNT2 RCSD1 NR4A3 LYN S100A12 CXCL3 CCR2 BARX2 PLA2G4E TFRC PTPRB S100A7A PDE2A PDZK1IP1 IL7 ARHGAP20 IQCN TMPRSS11D S100A9 LDB3 ANKRD1 H2BC18 LCE2D NES XIRP2 H1-3 S100A7 CEP43 SH3GL2 BMP6 BIK JCAD SPATA31G1 FFAR2 HAS1 GLUL COL21A1 LCN2 C7orf57 SCN7A HEPHL1 ELF3 PLPPR5 IRAG1 LCE6A TMEM151A SPRR2F INSL4 IGFBP3 ARL14 SOST PSG7 ATP1B1 EDAR PDE4C ARC H4C5 CXCL2 KIF26A IRAK2 ODAPH CCDC177 PKD1L2 MAP3K8 CXCL5 VGF NFKBIA COXFA4L3 NFKBID NT5DC4 LIF AARD NOD2 IQGAP2 POU2F2

Column: mmc7.xlsx-IL4-Unnamed_0
Genes (530): PRKCQ KL NOD2 VTCN1 SNAI1 SEMA3B C2CD4A SEMA6D MDGA1 DIO2 CYP17A1 ST8SIA1 SFXN2 KIRREL3 SLC30A10 EDNRA CMPK2 CADM2 OR6T1 SH3RF2 PDE4B CHRNA6 FGF9 SLC47A2 TNC GALNT7 DENND4A ANKDD1B IL6 IFIT2 KCNJ11 DHRS9 BGLAP RARA PPARGC1B SLC5A5 SULT1A2 IQGAP2 PRND RPTN CD274 LUZP2 C1QTNF6 GJB2 MYRFL RAB37 TRPV3 CAMK2N1 ARC SPMIP5 CAPN14 TMEM150C INSC DENND2B SFRP1 CLIC5 CCN1 HOATZ HK1 SLC6A14 CHST7 RXFP1 PDCD1LG2 PWWP3B ASB5 SYNPO2L SERPINB13 CEACAM6 TCHHL1 FGL2 GATA6 BMP6 DUOXA2 GPAT3 HAND1 KANK4 GAREM2 ADAMTS9 GRID1 TRIM72 EGLN3 CEP295NL CTSC DDIT4L PAK2 FGF1 SPOCK2 CCR3 TLR2 CD200R1 NDRG1 TNFSF10 NT5DC4 SOCS1 SLC4A4 FGF13 TREML2 NEDD9 ABCB11 IFNK CYP26B1 FAM43B TRIM55 SMOC1 SHE CCNI2 RASGEF1B EGR3 PYY ATP8B4 SIDT1 KCNN4 NNMT RGCC LBH PKD1L2 ROS1 CXCL6 MYCN FMO2 ARL14 ANPEP G0S2 STEAP1B NFE2 MREG CCL26 LRRC8D MEST GCNT3 ID1 BMPER OIT3 TCAF2 LRRC38 FAM110B MAMDC2 IGFBP3 TENM2 IGFN1 PLPPR5 DCN APOL4 TEX2 GABRQ ABCC2 GDNF OASL GGH GOLT1A MGP CYP1B1 ID3 PCDH7 SIGLEC15 SLC8A1 CH25H SOX2 DPYD STAC NIPA1 HPDL LUM TGM3 CLDN5 ITGB6 IGFL4 CNGA1 TPK1 C15orf62 VIT IFIT3 FOXB1 PALM2AKAP2 DSG4 ANKUB1 PTGER2 BTBD3 CD52 RASD1 RNF144B TEK CD14 FBXO32 TNFSF18 SLITRK6 NPNT TWIST2 UTS2B ADAMTS19 KCNS1 C3orf18 DCBLD1 NPBWR1 SLC7A4 KLHL38 PRDM9 NGB PDE9A MROH2A C12orf56 ST6GAL1 CA13 IL33R CCDC177 SOX18 IL1B LOXL4 NT5E PMP22 THBS1 KRT86 DPP4 ANKRD1 BMF PTPN5 EPS8 MYPN ENO1 GPR37L1 ADCY1 ZAN HEY1 MB PGF COL4A1 ART3 CGNL1 CLDN17 RSPH6A LRRC32 ARHGAP29 DAAM2 F2R CRACDL FAM180A HECW2 PIK3AP1 SHISA6 CATSPERQ PADI3 NRROS PCDH19 KRTAP19-1 MAP3K14 GPR68 EML5 KCNK3 DUOX1 RAPGEF5 FGF19 ADAMTS5 PPP1R3C FAM184B LRRC2 PDE3B DENND2A HBEGF PDZD4 SOX9 CSGALNACT1 NABP1 GAB3 TRIM2 IFIT1 H1-6 BMAL2 FAM124B ENDOU ARRDC4 BAALC COL6A2 DOK1 TXN CA2 HLX S1PR3 TLN2 ATP6V0D2 STUM AHR CCDC110 LGI2 DUOX2 LRAT LHX6 SLC9A2 CNGA3 RFLNA DEPP1 RGS17 C5orf46 KCNJ12 SH2D1B SULT1B1 FBXO39 GALNTL6 SLC9A3 KLK9 PHLDB2 EGR4 CA6 FAM47E PDZK1 AKAP12 CISH COL4A4 TCP11L2 RASGRP1 LGALS2 AKR1C3 PAPSS2 SH2D7 C1QTNF1 PYGB AARD CEP19 SNCAIP PELI2 PLA2G4B CALHM5 NTRK1 ZSWIM5 SLC26A2 NEU2 ITGAM TSPAN8 HSD3B1 PRUNE2 KLK14 ACP7 SLC6A4 TNFSF11 TOX NRARP HAS2 C11orf98 PDK4 CRTAM COL6A1 PPP1R9A GREM1 SLC22A4 SNCB SOX21 CYP27B1 PDGFC RUNX1 GSG1 TNIK HAS3 AOAH ECHDC3 PLPP4 GSX2 GALNT15 SPP1 FRY CAT PPFIBP2 NRP1 C9orf152 SSBP2 ATXN1 MAP3K7CL ZFR2 SFXN5 DMC1 SERPINE1 NWD2 ADAMTS1 EMX1 TP73 PNCK MYO18B DAPK2 ANO3 MAOB RCSD1 GPRIN2 PPP1R3G SH3TC2 RASL11B CCL2 APCDD1 CRCT1 PCDH17 PAPPA CATSPER1 NLGN4X KIT HIVEP3 CLCA4 ALOX15B ANO1 EPO FAM153A TTYH2 LRRC8B PTCHD1 ELF3 DUOXA1 UNC13C SPANXN5 PKD2 FOXA1 MYRIP HHIP ZBTB16 RAB31 SOSTDC1 FOS LOX CD44 BCL11B SLCO2B1 TACR2 TNFAIP6 PLSCR4 LURAP1L EEPD1 SLC6A20 TGM2 STARD5 ACKR3 ADRA2A FOXE3 TIMP3 SPATA12 ADAM8 TNFRSF11A P2RX6 KCNH3 LRATD1 ADH7 TULP2 COL28A1 AQP11 BMP4 GFPT2 OR10S1 CLIC6 KCTD12 PCDHGC5 ACAN PDK3 SERPINB3 PRR15 PLEKHA6 COL24A1 FZD10 INPP4B TNS4 VSNL1 AQP6 BMPR1B GLDC CA3 ANOS1 MMP28 CLCF1 WNT6 TXNDC2 SLC13A5 RBM46 MMP7 NTSR1 HSH2D FGF21 SECTM1 KIAA0319 KRT15 SYT16 FOXA2 GRB7 EXOC3 CHRNA9 AADAC VSIG10 IL13RA2 CDRT4 P2RY1 B3GALT2 NEFM SLCO2A1 SLC24A3 PTPN4 P2RX7 THBD RUNX2 DKK1 LTB GEM PTCHD4 B4GALNT2 PSG7 EDN2 COL5A2 GAL3ST2 MATK OSR1 PRKD1 SYNPO TNFRSF19 PRLR MYCBPAP GAS2L3 PDZK1IP1 SPEM2 HS6ST3 WBP1L CYP1A2 SH3GL2 CHRNB2 TINAGL1 KRTAP2-4 STARD13 PDZRN3 NKPD1 DRD2 SLC2A10 LMOD2 GKN1 DOCK4 KCND3 DKK4 MEOX1 SERPINB4 CHN2 GABRA4

Column: mmc7.xlsx-IL13-Unnamed_0
Genes (290): SEMA6D ANOS1 LOXL4 IGFBP3 SOX2 TNFSF10 FAM110B NLGN4X STAC KCND3 ATP6V0D2 IL13RA2 B3GALT2 RPTN VSNL1 ATXN1 RNF223 KIT F2RL2 HAS3 PAK2 MAOB TCAF2 CYP17A1 THBS1 ID1 FZD10 LURAP1L SERPINB3 NNMT PKD2 PPFIBP2 TPK1 SMOC1 TM4SF19 LRAT CD14 KRT222 TMEM119 LBH CDKN1C RGCC ANKRD1 PIK3AP1 GAL3ST2 CHST7 TEX2 SFRP1 DUOXA1 KCNJ12 DAW1 OSR1 C7orf57 BMP4 TEK DUOX1 NEDD9 H1-6 SH2D7 IL6 EML5 NOD2 GCNT3 FUT6 CCDC200 NR4A3 ELF3 BTBD3 MYO18B NTRK1 PRDM9 HLX RASGRP1 CRTAM CRCT1 CHRNA6 KIAA0319 CCL26 TSPAN8 CA3 TGM2 SPDEF DAPK2 CISH CHRNA9 GABRA4 EDN2 SPP1 RASD1 GGH EXOC3 FOS SPANXN5 SOSTDC1 CA2 NRROS VGF RASSF2 KCNJ11 GALNT15 PTCHD4 CXCL6 TNS4 RFLNA SLC24A3 CLDN17 ARL14 C1QTNF6 TNFSF11 MMP28 KRTAP1-5 GPR37L1 SOCS1 NABP1 B4GALNT2 NRARP HS6ST3 GAB3 CAPN14 C11orf91 SULT1B1 FGF21 ACP7 CH25H SLC9A3 LRRC38 DHRS9 GLDC RASGEF1B AQP6 SNAI1 WBP1L SLC7A4 MAP3K14 SLC8A1 SPATA31G1 EGR4 ST6GAL1 COL21A1 ACTA1 FITM1 CAT GALNTL6 CCN2 CTSC ADAMTS1 TACR2 RAB37 PCDHGC4 TTYH2 PADI2 PLSCR4 ADGRG3 FGF1 SSBP2 COL5A2 SPMIP5 PMP22 ABCC2 KRTAP2-4 EDNRA LMOD2 AGXT ADAMTS19 GPAT3 HAS2 CEP19 TNC NR4A1 ID3 WNT6 MYRIP PDK3 KLHL38 NANOS3 DEPP1 TNFRSF11A PRKD1 MAL CCL20 PRR15 PLPPR5 CEACAM6 GADD45B RARA LUZP2 NPBWR1 FOSB HSD3B1 AOAH LGALS2 CD200R1 CYP1A2 KCNH3 DKK1 AQP11 PDE9A TMEM270 SH3RF2 ANO1 G0S2 GPR68 C1QTNF1 SLC6A4 DOCK4 ZSWIM5 EGLN3 FGL2 THBD ARC PYY SERPINB4 RAB31 GPRIN2 CHN2 METTL9 TP73 SRMS IGSF23 C2CD4A MGP NFE2 FAM180A PALM2AKAP2 H4C5 PPP1R3C SYNPO GEM C3orf18 CYP27B1 CCN1 SLC47A2 PCDH19 PNCK DIO2 IGFL4 GATA6 RUNX2 SLC6A14 CALCB SOX21 TREML2 MYEOV FOXA2 SNCB PWWP3B SHISA6 STUM KRTAP19-1 NGB SIDT1 TENM2 SLC5A5 MEOX1 ANPEP PDCD1LG2 PDK4 CALHM5 RELN BMPR1B SERPINB13 SH3GL2 CHRNB2 COL15A1 FAM124B SLC2A10 VIT MDGA1 TRIM55 P2RY1 SLITRK6 NEFM SIGLEC15 GRB7 SLCO2A1 MMP7 PCDH17 DDIT4L DPYD TNIK LOX BAALC IL33R KANK4 ST8SIA1 GALNT13 TGM3 DKK4 SLC26A2 SH2D1B

Column: mmc7.xlsx-TNFA-Unnamed_0
Genes (1412): ROBO4 ZMYND15 MT1H IKZF2 MDH1B ADAM12 STAT5A SLC7A7 RGS9BP TNFAIP6 DRAP1 FAM111A XK CLEC2D ABR RIPOR1 SLC9A7 PSME2 FSTL4 SCD5 SLC41A2 TGM2 MT1M N4BP1 SPAG8 TMPRSS2 MEDAG CHIT1 ARHGAP31 OTUD1 KCNK12 GPR63 NAP1L3 SLC2A6 IRF2 GPD1 AHSG APOL1 SYBU PRND MEI1 PCDH18 LRFN4 MAFF ALOX15B ZNF485 CMTM7 KCNJ12 CYGB ANTXR2 XAF1 ELF3 E2F2 S100A7A MAGEB17 HAS1 TRAF3 SLC16A7 CNKSR2 MSANTD3 CHI3L2 CTSS SERPINA4 TNNI2 CYP17A1 SH2D3C RHD SARM1 HERC6 CYP27B1 TMEM52 NOP56 FAM13C IL6ST IFI35 NOTCH4 KLHL5 LFNG SGPP2 ITGA2 ALPK2 SQOR PFAS MYCL IFI44 TTC9 BIRC3 CXCL11 CXXC5 ONECUT2 C1S CSRNP3 CNKSR3 KRTAP2-4 PRR7 TRIM9 RASSF10 GJA3 GPD2 POU2F2 SH3BP2 IL11RA KIF3C GADD45A MMP1 FAM216A PSG6 MAOA PGLYRP2 NDP LAMC2 PTGES3L OLFM1 NRG2 NKX1-2 STARD5 NFE2L3 CAB39 RTTN BCL2A1 ISLR SERPINB4 CACNG4 IL32 ANKRD7 LRRC2 SFXN2 GPR132 CDK20 ENC1 SERPINB1 BAHCC1 CANT1 GPR78 ANO1 CXCL16 TEK NFKB1 ADAM21 AKNAD1 SERPINA5 S100A7 FAM184B UBTD2 KRT4 BTBD19 KLF15 IL20RA AFAP1L2 SULT1A1 ETV7 ANK1 LIMCH1 CCDC169 CH25H PSMB10 ATP1B2 SESTD1 MTSS1 IRF1 N4BP3 HOXA10 CLDN5 LUM GALNT12 PRRT2 ZIC2 SLC34A2 HES5 FAM50B BDKRB1 CLIC4 LAMB3 CXCL1 LRFN1 HAPLN3 FETUB LST1 VHL CDKN2A EEF2K CD274 CAMK2A PTGIR IFNGR2 SRGN SOX4 C9 IRF7 TMEM92 GLI1 SPRR2B AADAT C8G APOBEC3B C3orf18 SLC6A11 F2R SAMD9L DTX3L ZC3H12A S100A8 SMPD1 BTG1 CYP1A2 TRAF2 PCDHGC5 SLC43A1 CCL20 ACKR4 ABAT TMC8 TNFRSF18 SLC15A3 RBFOX3 TMEM52B TMEM201 TMEM47 SLC40A1 ASIC1 PIWIL1 DUSP9 NPTX1 NFKBIE KMO PMEPA1 MAP3K11 CD47 PARP12 GFPT2 ARL4D SMAD9 LACC1 ANGPTL7 TMPRSS6 HIVEP3 BPGM NFAM1 CSF2 ASB2 PRICKLE1 SLC6A14 CCDC86 CYTH4 PELI2 RASGRP1 ADGRF3 RAET1L S1PR3 CMPK2 CXCL8 KCNH3 OSGIN1 SLC29A2 TFAP4 ABCA4 SEMA4B MAP3K14 MYO1G ATP12A FAM86B1 LRP8 GBP6 APOL6 SERPINA10 TCHHL1 RASL11B OAS2 PIK3R5 FNDC11 PLEKHF1 RNF122 KRT40 IFNGR1 ELAVL3 NT5DC4 IFNAR2 SERPINE2 SLC19A1 AOAH TMPRSS5 TRABD2B DRAM1 JUNB CAMP DNAH17 APOL3 RELB SOCS1 POLR3G PDGFD RAB31 CAMK1G NANOS3 PLA2G2F LCE3D PLEK2 RAP1GAP CACNB4 HOXA11 IGDCC4 USP43 WNT10B RAB42 OLR1 SPATA31F1 BEST4 SLC12A7 BCL2L14 SLCO2B1 UFSP1 PMAIP1 ARL9 PDE7A FIBIN TSHZ2 PGLYRP4 RTKN MMD RTKN2 ACAN IFNAR1 SCN8A TRPM8 ZBTB46 ADAMTS4 GEMIN5 SMTN FGFBP1 TRIM6 APLF PLAU TNFAIP3 B3GNT7 SCG5 PRRX2 LGI2 COL15A1 DUSP10 FAM78B PBX4 LRRC38 IL15 NUAK1 LGALS2 ADH7 RNF152 SMOX NFKBIB MMP19 NEURL1 GUCY1A2 CCDC51 THEM6 NHSL2 HAND1 B4GALT1 HIVEP2 CDK18 TAPBP SLC25A19 MMP13 MMP9 POU3F1 NMI HCAR3 CCR2 RUNX1 PKD2L1 BRINP1 DYDC2 AKAP12 LDAF1 ERAP1 SPTBN4 SOCS2 ZNF331 RP1 DENND5B ZNF608 UGT8 GPR55 CILP2 APOBEC3A FERMT1 HYAL4 CD200 PTPN22 FBXO15 PCDH19 ASPA CALCB CABLES1 BMP6 H2BC18 SCNN1G EHD1 ASPN ZC3H12D HDAC9 TYMP CAPN14 STC2 CCL5 HMGCS2 TRIM56 CDCA7L LOX PRDM9 PAQR4 SERPINA1 KLHDC1 IL7 BID RGS9 RNF175 RAPGEF3 FZD2 BMP2 SMAD1 SLC15A1 KCTD11 CBX6 MYC IFIT3 NFKBIA HLA-DQA1 TMEM200C SBNO2 NKPD1 CXCL6 FBLN2 MESP1 SLC46A1 SMKR1 ODAD3 CSF1 KRT222 IGFLR1 TLR1 IFIH1 NLRC3 PDE9A SLC35F4 L3MBTL4 ATP2A3 LHFPL4 DKK1 IGFBP4 STK38L BHLHE41 THBS2 SLC27A3 PML KCND2 LRG1 ADAMTS19 CA8 RASSF4 TMPRSS3 PCDHAC1 KCNB1 SLC22A2 PIM3 TRIM2 HIVEP1 IL22RA1 TUB COL12A1 ZSWIM4 ODC1 SYNM IKZF3 FOXN1 CYB561A3 CYP1B1 NXT2 CCDC102A CCDC138 ENTHD1 EDN1 ID3 SCUBE3 FAM20A DGKI CILP CFAP92 IL1A TPST1 SPDEF SDR16C5 SPRR2A EPSTI1 LCE3A MCC PNPLA5 HLA-F GNL3 TRAF3IP3 PLEKHA6 SLC5A1 FBXW10B TNFAIP8 TRIM16 DLL3 ARHGAP6 SERPINA6 PIK3IP1 SYCE3 GDF5 PSG3 TLR3 VIT ARHGEF40 LRRC45 PDZK1IP1 ADRA1B LCE3E HSPG2 CACNA2D2 GCH1 DLC1 SYNE3 DRP2 GBP2 SLC37A1 TNC RASGRP3 ETV1 TM4SF1 KCTD8 CHRNA3 B3GALT2 LCP1 SQSTM1 CPLX1 PTPRR IL36G ACOX1 TEX101 INHBB DDX60 PADI3 PSMB9 PTX3 PLA2G4C CD248 AMPD3 BCL3 UXS1 SLC20A1 KCNN2 SALL2 CERKL TRPV3 SNAI1 ZBED2 SCN2B KDM6B DUSP16 PLPP1 FPR1 COL22A1 ODAPH ZC3H12C NCAPH2 SLC9A9 ACAP1 CLDN11 MTCL2 OOEP IL1B PDGFRB FRMPD4 ITSN2 ABCA9 CCDC9B INAVA TGFBR3 BTG2 ABHD1 HBEGF TNIP2 CDC6 CXCL14 COL21A1 MGP RASSF5 FLNC TNS3 STAR DENND2A TRANK1 MSC ERO1A SLC43A3 CTH RIN1 GATA6 COXFA4L3 SYNPO STRA6 ABCA5 MERTK ABTB2 IFIT2 TMEM88 TNFRSF9 PARP9 IRF6 SPATA4 GLRB RIGI SPEF1 TSPOAP1 TGFA FNDC10 FA2H AARD HCAR2 FAM86B2 SLC7A2 TMPRSS11A RAB3IL1 RAPH1 FAM47E BAMBI RPP25 ETS1 TLR2 NUP210 RASL10B SPPL2A NFKB2 PTK2 CHRM1 CRISPLD2 ICAM1 COL4A1 B4GAT1 MFHAS1 ZBTB12 ANGPTL2 GBP4 HSH2D BAG2 RCOR2 DNAI7 SVIL FOXA2 GOLGA7B SLC47A2 PRDM16 PTPRB TLE1 APOL2 PSTPIP2 GALNT15 GABRA2 FABP6 C3orf52 MCTS2 CYP7B1 KCNE5 SEMA7A NOS2 RTP4 SCARA5 MEOX1 TRIM69 PTCH2 NEDD9 CC2D2A RHBDL2 MCF2L KLHL38 ALOX5AP SLCO5A1 IFIT1B RRAD PYGO1 SPOCK3 MFSD2A TMPRSS11D APLN SOCS3 PTPRJ VPS37D COL1A1 ST3GAL1 GRIN2A DPP4 M1AP NR3C2 ST3GAL6 CA9 INHBA RNF125 ELFN2 SLC39A14 NEURL3 SLC26A9 KHK WFIKKN1 EXOC3L4 WNT7B MMP28 KCTD12 TGM1 CFLAR FOSB BTG3 GATA2 TMEM132A RFXAP WDR3 CD14 ATRNL1 CLEC7A ARHGEF38 GNA14 KBTBD6 RTN4RL2 YPEL4 MT1G USP54 SAA2 LGI3 IFT38 RUNX2 KIF26A BARX1 LGR5 PHOSPHO1 CEACAM19 LRRC75B ADRA2B TNNC2 HLX XIRP2 FRMD6 CNGB1 IFIT1 LDLRAD2 RAB8B HRK MAST4 LIF MAP2K3 SLC9C1 ANKLE2 JCAD CCL2 PRMT2IP TFAP2B TNF C8orf89 ETV6 DDIT3 PRDM8 BMP8B C11orf68 CCDC170 ABCA10 CIMAP1B WNT4 TSC22D3 GRM2 EPHA6 NCK1 ITGA4 KIF13B PPARGC1A EPOP PDGFB MTUS2 FGD6 SERPINE1 NFATC1 PSG2 FUT2 KYNU MAP1A TMEM121 SYNGR3 INSL4 GLI2 BST2 ITGB8 ELOVL2 TRIML2 PKD1L2 RFX5 CXCL10 ZBTB16 SHFL H4C5 EPHX3 CHST11 HSPA12B ST8SIA1 TRABD2A VXN GBP5 WDR88 FBXW12 ONECUT3 LMO2 ADORA2B WFDC3 PLD6 S100A9 FAM153A NUAK2 CNTNAP1 GSR POLR1B PTGES FAM107B ACHE TMEM165 TNFRSF11B WWC1 DENND1C HCAR1 KLHL13 SCO2 NGF TRIM21 RDH16 SFMBT2 PLCB2 SERPINB8 CCDC24 SLC25A48 STEAP4 SERTAD2 SUSD2 CXCL2 PRSS22 APCDD1L SNCAIP RASGRP2 DDR1 SIAH3 PPIF PIK3CD MPV17L KLHL30 ADRA2A NPR1 ADAMTS7 ADAT2 CD96 S100A12 DIRAS2 DHX58 PYCR3 IL36RN CHRNA6 TMEM204 FOSL1 CCR3 FAM184A IL27RA TIGD4 ANKRD1 LDLRAD4 ZNFX1 TRAF1 LRRC55 CHN2 AKAP19 ZP4 GIMAP2 GPR150 CD82 TNFSF15 MAMDC2 MYOM3 ANXA8L1 IRAG1 CYP2W1 PGLYRP3 RGCC TICAM1 DUSP2 ERAP2 SCN1A TPPP3 SAXO6 SLC18A2 WNT3A CTSC RRS1 USP18 FAM161A PRMT8 COL4A3 DHRS3 PHACTR3 TNFSF10 HES7 PTHLH ATXN1 SOD2 MX1 CSPG4 LGR6 SETBP1 PDE4B LSP1 AQP6 GTF2H4 DEPP1 PHF24 DSE TEKT2 SHISAL1 SH2D7 ACSL5 SMO THBD TMEM221 MED12L PNRC1 ZNF395 IL4I1 KREMEN2 KLHDC7B SHISA7 ZNF114 LPXN DDN SLCO3A1 LRRC32 CEND1 RBM46 GPC4 PDE11A GNB3 KRT2 EDA SH2D6 GASK1B MINDY4 ROS1 NT5C2 TRPM6 CFB CXCL5 PHYHIP RARRES1 SLC28A3 MTSS2 SLC39A8 CITED1 GLIS3 DEFB4A RIPOR3 RAB24 LACTB CA12 MROH6 LRRC8C FAAH2 DHODH COL5A2 DIS3L PLA2G3 NID2 PDK4 DTX2 SERPINA3 PLK3 WFDC2 CYRIA NINJ1 RSAD2 RGS16 RCAN3 EHD3 TRIM47 GNAZ LTB SSPN MARCKSL1 SPATA31G1 SPMAP2 SEMG2 ASPNAT ESM1 DDX60L NR2F2 SEMA6B SMTNL1 TNFRSF1B P4HA3 DENND2B IGF2 RNF19B TNFSF13B SV2C JARID2 LRAT COL27A1 TSEN2 SACK1A PI3 GCNT4 MYO10 UNC13A IL17C IQCN RASGEF1C VEZT PIK3AP1 ST6GAL2 GBP3 MYLIP PRDM1 PDE2A TDRD7 CD70 SLC7A4 ABCA1 TMEM171 CDC42EP4 RHOV KY SV2A SYNGR2 TMC6 NGB FCGR3B EGLN3 LAX1 MINPP1 ITGAM HSPA12A PLAUR CD52 DYNLT4 TMEM151A MMP10 DTL NCDN VWA3A CACNA1D NANOS1 KRT12 RFESD MPP2 NBL1 CRTAM FBXO32 LMO1 CD83 XYLT1 USH1G SLC47A1 RFLNA CYTH1 OAS1 SLC16A9 CGNL1 CDCA7 ZNF157 PEDS1 CDKN2B TMEFF1 CHGA C3 RASGEF1B ADGRG5 KCND3 MT1X SLC24A4 STYK1 LRCH2 OASL GPER1 C10orf67 MAT1A GPR68 SLFN12L TNFSF4 AKR1B15 OPRD1 OGDHL PANX1 SYT16 KCNK5 LMNB1 IRAK3 PPP4R4 TMEM131L IFI44L CIART NOD2 CYP24A1 CAMKK1 AK5 KRTAP4-6 TSPAN2 CRB3 ZNF30 MYH3 WNT16 SPSB4 GPR27 CCDC71L EFCAB12 ZG16B BMAL2 MOXD1 UCP1 PIEZO1 FBXO16 ZNF267 CYB5R2 SPX MMACHC HLF NECAB1 SLC19A3 ITGB6 KCNK10 HLTF KPLCE PSG1 GPR37L1 TAPBPL SOX12 CX3CL1 ARHGEF28 CCDC110 NOCT TNFAIP2 EPHA4 MB MBLAC2 NPPC MRGPRX4 FANCE P2RX5 FLT1 LYN SCNN1D FAM25C CCDC134 GLIPR2 PTPN5 PLAC8 STING1 MANEAL HLA-B PDPN VAV3 IKBKE C1orf226 IL1RN SLC9A2 SCN1B GNG12 STX11 PRLR CCK WTAP FGF21 FAT4 SHISA2 JADE1 CPNE5 CCR10 MAP2K6 OLFML2A NIPAL4 G0S2 LEAP2 OAS3 IL23A RAB3A TSKU SDC4 B3GALNT1 NCALD STOML1 GSAP NTSR1 ANKK1 AR HLA-DRB1 ANKRD33B KLF7 SLC8B1 SMAD3 ARSF TCEAL7 MAK KLHL4 SLC11A2 CLDN14 ELF4 OPTN DEPTOR LHFPL6 PTAFR RAB36 SKIL KRTAP1-5 SH3TC2 MCM6 FAM90A1 GLS2 F2RL2 CIMAP1C ZNF540 FAM186B C5AR2 ECE1 PSG8 TECTA HPDL RPS6KL1 SLC44A4 TBC1D30 KIT ESR1 IL2RG MICAL2 NPBWR1 PDCD1LG2 ZC3H11D HOGA1 TEDC2 HELZ2 GPR3 AKR1B1 SH2D2A CDK5R1 RHCG MLXIPL MARCKS PITX3 SYDE2 ALAS1 UNC5A KLHL41 OR10AC1 TAP1 CCND2 ZNF385C PLAAT4 ETV5 GPRC5B SOX6 CNNM1 SLITRK6 NOG P3H2 IL15RA MRGPRX3 KCNS3 NCOR2 SIX5 IL7R PARP14 WNK2 PLCG2 CXCL3 SLCO2A1 APOBEC3G EBI3 POM121L2 ELK3 DAPP1 NECAP2 CBR3 SERPINB10 OTUD7A CASP7 CCR1 C5orf47 ACOXL GCHFR ATP1B1 IL12A CD302 SUSD6 ZNF239 ENKUR PPAT CEMIP2 MARS2 ITGAV FOXJ1 RND1 AFAP1 CYLD PNMA8A SLC8A1 CLIC6 GPR176 ILK KLRG2 DENND3 RIBC2 IER3 RAB3IP HEPHL1 SPINK6 CPEB2 TFAP2E NEDD4L MAFB MAB21L4 PAX9 VGF RGS20 C1R APBA3 PDGFRA TNFSF18 OTOP2 PATL2 TMEM106A EOMES SEMA3C SOSTDC1 DAPL1 AMTN PPP1R14A C1orf74 H1-6 RET SLC5A5 CARHSP1 ADAM8 DNAAF4 PIPOX ARC NCF2 TLCD3A PEG10 PAOX PACSIN1 C11orf96 NAV3 VNN1 CCIN LRRC4 GABARAPL1 SERPINA9 TNIP3 PPP1R3G ALKBH2 GBP1 UBE2Z LCN2 SLC30A4-AS1 FAM110B B4GALNT2 OR10S1 CYP2S1 LAYN SOX5 LHX6 ZNF469 TNIP1 IRAK2 MEFV NOL4L GPC5 GPR135 FFAR2 COL4A4 TAFA3 NTN1 TGM5 KIAA1755 MX2 SPRR2F MMP7 ISM2 SPANXN5 DBP RGS14 FNDC8 FGF9 C1QTNF1 FCGR3A H2AC16 DNALI1 TRERF1 RNF207 FREM1 STAP2 CREB1 EFNA1 CITED2 PHACTR1 RGS2 CLDN9 TIMP4 KRT15 AARSD1 NRGN RGS4 PTGER2 IGSF23 WNT10A
